Gene lists read by software from the paper's tables and supplementary files (Rummagene). Names were converted to human gene symbols, whatever the organism studied; row order is not kept.

Genes (35): ROS1, JAK2, ERBB2, NOTCH2, BRD4, HEY1, ETV1, SS18, EGFR, TFG, NUP214, CLTC, KMT2A, NSD3, FGFR3, NRG1, RPS6KB1, ALK, JAZF1, BCR, AKT3, NCOA1, COL6A3, COL1A1, MYC, HMGA2, DOCK8, ETV4, MYH11, YWHAE, VMP1, ETV6, TERT, YAP1, PRKCA
Column: 41698_2025_1056_MOESM5_ESM.xlsx-Sheet1-Unnamed_1

Genes (513): PNRC1, PIGU, GPC3, CCND3, MGA, E2F7, FOXA1, CEBPA, MST1R, GATA4, HSP90AA1, RAF1, MEN1, PDGFRB, PAX3, TMEM94, BAP1, UNC13B, SOX9, ABCC2, FANCG, RB1, DOCK3, PDGFB, NTRK1, FBXW7, E2F3, RARA, MAPKAP1, BACH2, CAD, NPRL2, MAPK3, CCNQ, ESCO2, JAK2, INHBA, CDC73, FN1, CIC, CDKN1B, CTNNB1, HRAS, ATXN7, ACVR1, ZFHX3, WAS, MAP2K1, CREBBP, POT1, OTULIN, DNMT3A, MTOR, KDR, FLCN, PRSS8, MDM4, FGF3, FGFR2, RNF31, LATS1, IL7R, ANKRD11, GSK3B, STAT1, H3C2, ARID4A, ERCC5, SLIT2, PIGQ, RHEB, MYCN, FAT1, NRAS, WT1, WEE1, CRTC1, SLX4, CDH1, ZNF217, XPC, RHBDF2, SMARCA4, TGFBR2, LOX, FLT4, BCOR, USP6, ADAR, FAF1, RANBP2, APC, EPCAM, LTK, U2AF1, ACTG1, TCF4, PRKN, ABL1, CLDN18, NT5C2, CYP19A1, PTEN, STAG2, EP300, EXT1, STAG1, NSD1, BCL2L1, RPS6KA4, DUSP4, RASA1, PIK3CA, MED23, EPHA2, GATA2, MTHFR, TEK, DDR2, PTPRO, GATA6, PGR, HERC2, AKT2, PIK3R2, POLQ, SETD2, NONO, ACVR1B, CACNA1D, NOTCH3, SETD5, PLK2, BARD1, E2F1, SUFU, PLAG1, FGF23, SPRED1, IKZF1, TCHH, ALK, PDGFRA, PRKCSH, POLD1, POLR1G, ZNF703, SMO, TP53BP1, TRIP11, CASP8, APLNR, BTK, ZEB1, SMAD4, RAD51C, FGFR1, CDKN1C, RBM10, RET, MTR, MET, SF3B1, USP7, RECQL, HNF1A, TP63, ELAC2, EZH2, ETV1, MAP2K2, RTEL1, GNAS, B2M, FANCD2, BMPR2, MAGI2, PARP2, IGF2, PTPRT, FGFR3, AR, LRP1B, GLI1, SOX10, IRS4, GEN1, STK11, PRKCA, MLLT3, CCND1, STAT2, FANCI, KMT2B, ERBB4, INPPL1, AXIN2, PBRM1, SETBP1, TUBB3, RUNX3, KRAS, PALB2, CHEK2, HGF, MSH2, MAP2K7, KMT2D, BRIP1, USP9X, STIL, MC1R, GNAQ, HOXC13, HTRA2, E2F4, ATM, MCL1, GRIN2A, MYCL, EFTUD2, SLC34A2, PARP4, NUDT15, BCL10, COL1A1, CHD4, FGF5, CD274, ERF, BRPF1, NF2, CUL3, STAT4, ELF3, BRD4, SYNE1, PHOX2B, NUTM1, MYH9, DNMT1, DDX41, CHD8, PIGT, BCL11A, SDHA, CYSLTR2, KDM6A, FGF14, NBN, HSPG2, TAB2, FGF4, FANCA, DDX3X, IGF1R, STAT3, BUB1B, FANCE, NTRK2, FOXL2, PTPRD, LRP5, KDM5C, CYP1B1, ERCC3, BCR, IKBKG, KMT2C, BCORL1, PAK3, BRCA1, FANCF, TOP1, TSC1, NF1, PIK3CG, ACVR2A, NCSTN, MAPK1, BRAF, MDM2, SPOP, MYD88, SPTA1, ARID2, NAB2, KDM5A, SRC, RUNX1, PIM1, FOXP1, TAF1, STAT5B, FGF19, FGF8, CLTC, DYNC2H1, JUN, EXT2, MSH6, CAMTA1, MYC, CNOT3, MPL, IDH1, MYBL1, KEAP1, LZTR1, FAT4, PRKAR1A, PTPRS, TP53, FLI1, HSD3B1, SIX1, RINT1, PIK3CD, EPHA5, SERPINB4, AFF3, CSF1R, SALL4, BRCA2, PRSS1, CRKL, FGFR4, PREX2, FANCL, NTHL1, MTRR, UGT1A1, INPP4B, RAD54B, KMT2A, ATRX, SMC3, PMS2, CD79B, BUB1, ARID1A, KIT, EWSR1, CDKN2A, EPHB1, MAP3K7, RELN, FZR1, NOTCH2, FANCM, FRS2, PDE11A, MIDEAS, ROS1, MAP3K1, EZR, NTRK3, E2F8, AKT1, ERCC4, MUTYH, CD79A, PAK2, WRN, RBBP8, CHEK1, HDAC4, COP1, AGO2, MED12, AKT3, SETD1A, MSH3, ERBB2, CDC42, NFASC, PIK3C2G, JAK3, PRKACA, ERG, CCN6, RAD50, CDKN1A, BRD3, MLH3, ETV5, CBL, CTNNA1, CYP17A1, KNSTRN, ABCB11, SAMHD1, MYH11, MRE11, EGFR, PIK3R1, CHD2, PTCH2, PMS1, SMARCD1, PDK1, GATA3, CDK12, IRS1, RECQL4, TET2, KDM3B, VEGFA, CXCR4, SOS1, ACAD9, AURKB, ERCC2, HOXB13, PPM1D, PAX8, GALNT12, FAP, LRP6, ETV4, MITF, ARID1B, NIPBL, CCND2, PTCH1, FANCB, SDHC, TBX3, SYK, FGF12, ABCC6, KIF5B, ABL2, ERCC6, ESR1, NRG1, HOXD13, FAS, TOP2A, RNF43, SMARCB1, BCL11B, DNMT3B, KAT6A, JAK1, NSD2, IDH2, TSC2, TBK1, TNFRSF14, NEFH, SMC1A, SETD1B, CLIP1, TBL1XR1, ETV6, EML4, XPA, PPP2R2A, NOTCH1, ETS1, CYP2D6, MYOD1, CDK8, TGFBR1, ERBB3, LIFR, CSF3R, MAX, E2F2, FGF10, MAP3K13, RSPO2, RAD51B, KAT6B, SERPINB3, TMPRSS2, AMER1, CUX1, ABCB1, RICTOR, TCF7L2, ERCC8, PRKDC, RAD21, MYB, SOX2, NCOR1, SOX17, AXIN1, LATS2, CTCF, DICER1, HNRNPK, BLM, TERT, VPS13A, ACTB, CARM1, CDK7, ATP6AP1, TMEM127, ARAF, NFE2L2, ATR, ASXL1, POLE, PALLD, INSR, CACNA1E, TSHR, MLH1, MAP2K4
Column: 41698_2025_1056_MOESM6_ESM.xlsx-Sheet1-Supplementary_Table_5_The_univariate_logistic_regression_analysis_of_response_related_factors

Genes (529): MDM4, PTCH1, ETS1, FOXF1, MYD88, FGFR1, FANCM, MST1R, HSPG2, MAP3K1, BACH2, CCN6, CHD2, CASP8, PRKDC, FN1, CACNA1D, POT1, ABCC6, ERBB4, LRP1B, CDKN1C, CD79A, CCND2, SDHC, HSD3B1, SERPINB3, FLCN, ERCC3, ERBB2, NTRK2, MITF, IGF1R, BRCA1, CYSLTR2, MED12, ERCC6, NAB2, RUNX1, BRIP1, IDH2, PIGU, CDK12, ARID1B, MLH1, STAG2, PTPRT, PTPRD, GNAS, GLI1, ADAR, PDGFRB, RECQL, GATA6, EZR, NRAS, CLIP1, MIDEAS, SMAD4, SLC34A2, USP6, SLIT2, H3C12, WT1, AKT3, RAD51C, PDGFRA, CNOT3, ACVR1B, FGFR4, MYCN, TGFBR2, CYP19A1, FGFR2, NCOR1, RAD54B, SMARCD1, EPHB1, STAT3, POLR1G, NOTCH3, PDK1, AGO2, INPPL1, LOX, EP300, CHD4, GATA2, ACVR2A, CDKN2A, NEFH, MAP3K7, ANKRD26, PPP2R2A, AXIN1, CCND1, MAP2K2, BRPF1, TMEM94, MTHFR, TET2, FOXP1, BRD4, SETD2, APLNR, GALNT12, PLAG1, PALB2, ETV4, H3C2, CUL3, COL1A1, SPOP, ARID4A, RHBDF2, RPS6KA4, SDHA, U2AF1, CYLD, ATRX, PDGFB, MYBL1, JAK3, STAT2, ACTB, GPC3, TSC2, NTRK3, SOX9, USP7, SPRED1, CDH1, INPP4B, STAT5B, NRG1, CDKN1B, PGR, ABL2, SAMHD1, DOCK3, NDUFAF6, LIFR, ETV5, CLTC, ACVR1, APC, TBK1, MET, TCF7L2, NIPBL, BMPR2, NOTCH1, PTPRS, SOX17, SF3B1, DYNC2H1, CCND3, CYP17A1, FAT1, TCF4, ARAF, RARA, CBL, MED23, NF2, NPRL2, TNFRSF1A, BCL10, EWSR1, OTULIN, TP53BP1, MSH6, FBXW7, WEE1, SMC3, CCNQ, SMC1A, MSH2, PTPN14, FAP, KDR, KMT2D, NONO, KAT6B, PARP4, ACAD9, TBX3, CSF1R, PRKAR1A, FOXL2, SPTA1, EPHA2, DICER1, CUX1, EPHA5, BCL2L1, PARP2, SETBP1, AURKB, SYNE1, COP1, NSD2, MAP3K13, ALK, RAD50, POLE, VEGFA, PAX3, ZNF217, RICTOR, MSH3, INHBA, FZR1, ELAC2, ATXN7, TCHH, GATA4, JAK1, ERCC2, FANCA, FGFR3, NHEJ1, FGF4, HTRA2, LATS2, RNF31, RTEL1, NTRK1, ERCC5, FLI1, HOXB13, NFE2L2, FGF5, MYC, STAT1, WRN, SETD1B, SMARCB1, PTPRO, TP53, FAS, ASXL1, MYB, PIK3CG, NTHL1, DDX3X, HDAC4, FAF1, IL7R, DDR2, E2F3, NCOR2, NOTCH2, SETD5, PIM1, TGFBR1, SALL4, BCL11B, PIK3CD, NCSTN, MCL1, ABCC2, MPL, PTEN, ETV1, SOS1, EFTUD2, RINT1, HRAS, ESCO2, IRS4, IRS1, LTK, AFF3, BCOR, MYH11, UNC13B, XPA, UBR5, STAG1, INSR, TBL1XR1, ATM, IGF2, DDX41, CAMTA1, SUFU, BCR, STIL, KMT2C, TP63, CDK8, PHOX2B, CDC42, CTNNA1, PTCH2, WAS, BTK, KEAP1, RB1, TOP2A, ERBB3, EXT1, CTCF, ROS1, PNRC1, CRTC1, NSD1, CHEK2, BCL11A, HNF1A, PPM1D, ABL1, BCORL1, TMPRSS2, EML4, HOXD13, IDH1, E2F2, UGT1A1, AR, CTNNB1, POLQ, MTOR, ZNF703, FGF14, STK11, CXCR4, NBN, ABCB11, ERG, RHEB, CIC, DNMT3B, CACNA1E, MLLT3, PRSS1, PBRM1, KMT2B, TAB2, MUTYH, PAX8, BUB1B, RANBP2, ARID1A, CAD, ATR, SLX4, MC1R, MAPK3, PIGQ, KDM5C, EZH2, NFASC, B2M, PRKN, SMO, FANCB, FGF10, CDC73, RET, NT5C2, MAPK1, CYP2D6, NAT2, ELF3, HERC2, MAP2K4, KIF5B, FLT4, JAK2, TERT, ZEB1, PALLD, BRD3, ARID2, DNMT1, EGFR, NUP93, EXT2, TOP1, SETD1A, KDM5A, PRKCSH, RELN, RECQL4, KNSTRN, PAK2, MERTK, AKT2, FGF23, PRKACA, SIX1, FANCG, RAF1, FANCD2, ACTG1, MAX, TMEM127, MAP2K1, TAF1, CSF3R, PRKCA, GNAQ, KAT6A, BLM, MTRR, FGF8, KRAS, SERPINB4, STAT4, USP9X, PLK2, ERF, BARD1, FANCI, PIGT, E2F7, EPCAM, BAP1, KMT2A, RUNX3, BUB1, CLDN18, IKZF1, FOXA1, NUTM1, SMARCA4, PMS2, UMPS, TRIP11, E2F4, TSHR, SYK, TNFRSF14, BRAF, PMS1, MYH9, FRS2, GATA3, RAD51B, PRSS8, MEN1, RASA1, KDM3B, CRKL, ERCC8, LRP6, MAP2K7, HSP90AA1, NUDT15, LRP5, ATP6AP1, MLH3, NF1, CDK7, AMER1, FANCE, SOX2, MYCL, FANCL, GRIN2A, HNRNPK, HGF, CARM1, LATS1, E2F8, PAK3, ESR1, HOXC13, PDE11A, PIK3R1, SOX10, TSC1, ERCC4, CYP1B1, KDM6A, MRE11, LZTR1, KIT, RBBP8, POLD1, RPF2, GSK3B, IKBKG, FGF12, FGF3, MTR, ZFHX3, DNMT3A, GEN1, PIK3CA, MYOD1, CHD8, RSPO2, CHEK1, CREBBP, RAD21, RBM10, ANKRD11, AKT1, XPC, RNF43, TEK, ABCB1, FANCF, MDM2, SRC, CCNE1, AXIN2, MAPKAP1, VPS13A, PIK3C2G, PREX2, PIK3R2, POLB, FAT4, BRCA2, DUSP4, FGF19, MAGI2, ETV6, CDKN1A, CEBPA, MGA, TUBB3, CD79B, E2F1, JUN
Column: 41698_2025_1056_MOESM8_ESM.xlsx-Sheet1-Supplementary_Table_7_The_relationship_bentween_gene_mutation_and_OS_in_ICMBS_cohort; 41698_2025_1056_MOESM9_ESM.xlsx-Sheet1-Supplementary_Table_8_The_relationship_bentween_gene_mutation_and_PFS_in_ICMBS_cohort

Genes (612): ITCH, PPP1CA, DVL1, PDCD1LG2, RAD18, RPS6KB1, FZD10, DVL3, PARP1, CNTN6, PSEN1, FZD8, RAD23B, FZD3, VHL, TP53, PRF1, CCND2, MPG, NDP, SHC3, TCF7, TEAD2, CXCL11, SHC4, WDR48, HDAC2, SMAD2, TAOK3, TBX21, WNT6, WWC1, IFI30, CNTN1, EPAS1, DPF3, CUL2, RFC5, PTGS2, ELOB, SOST, RAD1, KDM5A, IL15RA, AXIN1, PER3, IRS2, SMARCE1, ERBB2, EOMES, RAD54L, RPA2, WNT16, PER2, POLH, SEM1, BRD9, FANCI, TGFBR2, HES5, RFC3, PTPN11, WNT7B, NOTCH2, PDGFRA, TCF7L2, SPRED2, CHD8, CXCL9, ACVR1B, MAPK1, KIT, SPRED1, RPA3, RFC1, HUS1, LIG4, HAVCR2, WNT3A, FZD9, IL1B, MDM4, RECQL5, RAD51C, DAB2IP, SMARCD3, POLR2J2, GTF2H3, LIMD1, MYCL, RIT1, LCK, FGFR3, NCOR2, FBXW7, FZD4, RAF1, NEIL3, POLR2G, IRF1, GTF2H5, TOP3B, HDAC1, FZD5, ACTB, RHEB, MXD3, CCL5, RAPGEF2, WNT10A, ADAM17, CD3D, ASXL1, RASAL1, SS18L1, DKK2, HEY2, MXI1, SHOC2, DKK4, ERCC2, PER1, SFRP4, IRS1, MMS19, SPRED3, MAML2, LEF1, KAT2B, STK11, SMARCD2, FGFR1, TLE2, LZTR1, MAP2K2, ATRIP, TEAD3, CTBP2, E2F1, IGF1R, RNF43, CCND3, RAD51D, SHC2, XRCC4, JAG2, PPP4R1, HES1, EGFR, PEA15, EME2, ATM, ERCC6, POLR2D, ICMT, MRE11, TSC2, CBLC, AJUBA, NRAS, MSH4, BLM, MFAP5, RPS6KA3, HES4, NRARP, FNTA, MLST8, PMS1, MSH2, SPO11, ARHGAP35, CDKN2A, FANCL, LATS1, FANCE, POLB, BRAF, POLM, MAML3, GTF2H1, MFNG, AKT1S1, MLH3, RECQL4, MRAS, FLT3, POLR2C, FANCM, PEBP1, ROS1, MBD4, MNT, ACTL6B, UBE2B, NTHL1, MGA, RASGRP1, WNT8A, AEN, MLXIPL, CDK6, INPP4B, XPA, TAP2, RAD54L2, BCL7C, MYC, PLXNB1, POLN, POLK, OGG1, ARAF, FGFR2, POLL, CTBP1, PDCD1, HMGB1, MOB1A, INSRR, DTX4, AMER1, MAPK3, RCE1, DTX1, DLL4, FAT4, LAG3, FAT1, APH1B, ELOA2, POLD2, HIF1A, RICTOR, PSMB9, AXIN2, PEDS1, MUS81, RAD50, APH1A, CCNO, HES2, TIPIN, CSNK1E, NTRK2, SMARCA2, MUTYH, MFAP2, POLR2F, MXD1, DCHS2, CCND1, NOTCH4, NEIL2, CUL5, ERF, CDK2, CDKN1B, CUL4A, HRAS, ARID1A, LATS2, FANCA, APEX1, PSENEN, TIMELESS, ERRFI1, RAD9B, LGR5, MAP2K1, CDKN2C, BICRA, CD3G, WTIP, PCNA, RPA1, DNER, NTRK1, MTOR, RASAL2, RAD52, HIPK2, DPF2, POLR2I, FEN1, BIVM-ERCC5, CTLA4, TAOK2, XRCC2, BAP1, SMARCB1, POLD1, NTRK3, WNT7A, EGLN2, GEN1, CREBBP, NFE2L2, RECQL, WNT5B, ABL1, NUMB, TOP3A, EGFL7, TDP1, EGLN1, ALK, BRCA1, ELOC, REV3L, CHEK2, DLL3, ARRDC1, KSR1, IL2RB, PPP4R4, UNG, GZMB, SAP30, RASGRP3, BICRAL, XPC, PARP3, GBP1, PPP4R3A, NPRL3, RASA3, FANCC, ARID1B, ELOA, MSH5, FGFR4, FRAT2, HES3, PPP4R3B, NBN, MSH6, SMARCC1, FNTB, XRCC3, POLD4, CTNNB1, FAAP100, SFRP2, PARP2, CD74, SPEN, TAP1, NHEJ1, CENPX, TAOK1, CRB3, TLE3, DPF1, BRCA2, KDM5C, KDM6A, RBX1, SETD2, BRIP1, POLR2E, GRB2, TGFBR1, SOS1, CDKN2B, FRAT1, PIK3R3, EP300, ERCC3, CUL1, ERCC4, MYCN, RFC4, TNF, SNW1, FZD6, SOS2, CBLB, LRP6, POLI, DKK1, MXD4, SLX1A, XRCC5, MDM2, IL12A, SCRIB, CD4, CDK4, SHC1, PNKP, CDKN1A, TEAD4, DVL2, RASGRP2, DEPTOR, PORCN, RFNG, CCNE1, WIF1, DKK3, CHEK1, CRB2, RAD23A, TELO2, SAV1, WNT4, TLE1, HMCN1, NUMBL, DTX3, SFRP1, NCSTN, MAPKAP1, ERCC8, RASGRF1, WNT9A, DEPDC5, ATR, CUL3, RBPJL, MNAT1, PPP4C, EIF4EBP1, CD27, KMT2C, WNT2, WNT11, MAX, BCL7B, WNT5A, AKT2, SMARCD1, FAT3, MOB1B, RASA1, ERBB3, POLR2L, RET, KRAS, WWTR1, IL6, POLR2K, DLL1, RASAL3, SKP1, IFNG, NF1, POLD3, NF2, WNT1, DCLRE1C, SMAD4, IKZF3, ACVR2A, INSR, RMI2, FANCF, BCL7A, RAD9A, LLGL1, MLH1, PTPRCAP, CENPS, RFC2, GZMA, JAK2, ERCC1, CRB1, GRAP2, DTX2, LFNG, RAPGEF1, SLX4, HFM1, WRN, DDB2, PIK3CB, RAC1, VTCN1, PMS2, KEAP1, TCF7L1, POLE2, FAT2, EME1, THBS2, SMARCA4, FZD2, SMARCC2, IFI16, POLE, DCHS1, PALB2, PARP4, TDG, MET, PIK3CA, REV1, PIN1, TEAD1, APLF, DDB1, PIK3R2, RASGRP4, RPS6, STK4, PTEN, YAP1, FHL1, UBE2V2, GSK3B, RAD54B, WNT10B, DTX3L, MSH3, EXO1, CD8A, BRD7, USP1, NEIL1, LIG1, DLK1, PBRM1, UBE2T, AKT1, POLR2H, POLE4, LIG3, CCNH, MLXIP, SMUG1, RSPO1, HUS1B, NOTCH1, RDM1, WNT8B, NOTCH3, RB1, SMAD3, PPP2R1A, JAG1, PPP4R2, PTPN14, IL18, LGR4, PSEN2, RMI1, STK3, E2F3, FAS, DNTT, ADAM10, NT5E, UBE2N, CD274, RASGRF2, XRCC1, RAD17, ERBB4, AKT3, PDGFRB, RAD51, HEYL, MLX, RASA2, CSNK1D, IDO1, MAML1, STAT1, POLE3, FAN1, KSR2, CHD4, FZD1, PDK1, NPRL2, POLR2J, POLR2A, NCOR1, XRCC6, CBL, ZNRF3, APTX, POLR2B, CDK7, LLGL2, APC, UBE2V1, FZD7, CXCL10, PIK3R1, RBPJ, DMC1, SFRP5, TSC1, FANCG, LRP5, TIGIT, PRKDC, FANCD2, GTF2H4, TLE4, ARID2, RAD51B, FAAP24, HLTF, SS18, HEY1, PHF10, WNT9B, RPTOR
Column: 41698_2025_1056_MOESM11_ESM.xlsx-Sheet1-Unnamed_1

Genes (8): FAF1, DYNC2H1, PTCH2, ABCC2, NBN, NIPBL, ARID1B, SETD2
Column: 41698_2025_1056_MOESM12_ESM.xlsx-Sheet1-Supplementary_Table_11_The_univariate_Cox_regression_analysis_of_9_hub_signatures

Paper: PMC12318087
